Paper: PMC6341717
Gene lists read by software from the paper's tables and supplementary files (Rummagene). Names were converted to human gene symbols, whatever the organism studied; row order is not kept.

Column: 12885_2019_5290_MOESM1_ESM.xlsx-CCNE1ms_forSupplData_FMOne_Pilo-GENE
Caption: In “Pilot-TNBC,” FoundationOne™ sequencing was successful in 7 paired specimens (n = **1**)  Table S3. Genomic alteration data for the “Pilot-TNBC” cohort. (XLSX 39 kb)
Genes (136): ABL1 ABL2 ADGRA2 AKT2 AKT3 ALK AMER1 APCDD1 AR ARFRP1 ARID1B ARID2 ASXL1 ATM ATR AURKA AURKB BACH1 BAP1 BARD1 BCL2 BCL2L1 BRAF BRCA1 BRCA2 BRD4 BRIP1 CASP8 CBFB CBL CDC73 CDH2 CDH20 CDH5 CDKN2A CDKN2B CHD2 CHD4 CRBN CREBBP CSF1R CUL3 CUL4A DDR1 DDR2 DIS3 DOT1L EGFR EP300 EPHA5 EPHB1 EPHB4 ERBB3 ERG ERRFI1 FANCA FANCD2 FANCG FANCI FANCL FH FLT3 GATA3 GNAS GRIN2A H3-3A HLA-A HLA-B HLA-C HOXB13 HSD3B1 IGF2R IKBKE IL7R IRS2 KAT6A KDM5C KMT2A KMT2C LRP1B LRP6 LZTR1 MAP2K2 MDM4 MERTK MST1R MYC NBN NF1 NFE2L2 NOTCH2 NOTCH4 NRAS NTRK1 NTRK3 NUDT1 PARP1 PARP2 PARP3 PBRM1 PDGFRB PIK3C2B PIK3CA PIK3CG PIK3R2 PMS2 POLE PREX2 PRKAR1A PRKDC PRKN PTCH2 PTEN RAC1 RAD50 RB1 ROS1 RUNX1 RUNX1T1 SDHC SOX10 SOX2 SOX9 SPTA1 SRC STAT4 TEK TNF TOP1 TP53 TP53BP1 TSC2 U2AF1 VHL ZNF217 ZNF703

Column: 12885_2019_5290_MOESM1_ESM.xlsx-CCNE1ms_forSupplData_FMOne_Pilo-REARR-GENE1
Caption: In “Pilot-TNBC,” FoundationOne™ sequencing was successful in 7 paired specimens (n = **1**)  Table S3. Genomic alteration data for the “Pilot-TNBC” cohort. (XLSX 39 kb)
Genes (7): ABL2 AURKB CBFB DOT1L MST1R NFE2L2 PTEN

Column: 12885_2019_5290_MOESM5_ESM.xlsx-Sheet1-gene_symbol
Caption: S1, normalized mRNA expression data for the “Discovery-TNBC” cohort is available in Additional file **5**  Table S2. Normalized mRNA expression data for the “Discovery-TNBC” cohort. (XLSX 20 kb)
Genes (8): CCNE1 CEP76 ELF3 FANCL GSK3B JAK2 SYK TPX2
